Paper: PMC9936062
Source: Rummagene, which extracts columns of genes from supplementary tables. Genes are given as human symbols even where the study used another organism, and not in the table's order.

Column: Table4.XLSX-Sheet1-Unnamed_1
Caption: Click here for additional data file
Genes (35): ACVR1, ACVR2B, ARID1B, BMPR2, CFC1, CRELD1, DNAH11, DNAH5, DYRK1A, EVC, EVC2, FLNA, FOXD4, FOXD4L1, FOXP1, GATA4, GATA5, GATA6, GDF1, GLI3, H4C8, LEFTY2, MUC16, NKX2-5, NODAL, NPHP4, NR2F2, OBSCN, OLIG2, PRKD1, PTPN11, SMAD2, TBX5, TTN, ZIC3

Column: Table5.XLSX-Sheet1-Supplementary_Table_S5_The_CNV_characters_of_patients_with_candidate_genes; Table3.XLSX-Sheet1-Supplementary_Table_S5_Gene-based_burden_test
Caption: Click here for additional data file
Genes (20): ALMS1, ATP5PO, DYRK1A, FOXD4, FOXD4L1, H4C8, LMF2, MRAP, MUC16, NBPF15, NCAPH2, OBSCN, OLIG2, OR2M5, OR4F17, PCDHGA1, TTN, UBTFL1, ZNF705G, ZNG1E
